Paper: PMC11342764
Gene lists read by software from the paper's tables and supplementary files (Rummagene). Names were converted to human gene symbols, whatever the organism studied; row order is not kept.

Column: mmc2.xlsx-std_top20_table-cluster0
Genes (20): COL6A2 APOA1 THBS2 COL12A1 DES PDGFRA COL3A1 ADAMTS1 LUM POSTN COL1A2 COL1A1 SNAI2 COL6A1 DCN CFD COL14A1 COL6A3 COL5A1 GPX3

Column: mmc2.xlsx-std_top20_table-cluster1
Genes (17): KRT7 DSP LHX9 EMX2 NAA38 S100A6 AKAP12 CHGB MAP1B PPL CCDC3 AMH TMSB15B PODXL2 EPHB1 C1QTNF12 MDK

Column: mmc2.xlsx-std_top20_table-cluster2
Genes (16): SLC34A1 CLDN10 SERPING1 CCN2 ELF3 GGH APOB SPP1 CD24 PRSS56 CDH1 EDN2 FGB PCK1 C3 ALDOB

Column: mmc2.xlsx-std_top20_table-cluster3
Genes (17): HPX HSD17B1 AMH PTBP3 FGFR3 LTBP1 CYP19A1 OSR1 MFGE8 MCTP2 NASP GLDN EMB FREM2 CENPF HHIPL2 SOD3

Column: mmc2.xlsx-std_top20_table-cluster4
Genes (18): CDH11 CST3 NCAM1 SVEP1 DACT1 KIF26B PDGFD COL14A1 TNMD NR2F1 COL26A1 MGP CALD1 SH3PXD2A INHBA DCN FNDC1 MMP2

Column: mmc2.xlsx-std_top20_table-cluster5
Genes (16): RGS1 CCL26 IL1R2 NR4A3 BIRC2 CD83 NR4A2 MMP9 CD74 BHLHE40 IL18 SGK1 IFI30 RASGEF1A ZP1 IL1B

Column: mmc2.xlsx-std_top20_table-cluster6
Genes (16): MFGE8 TGM2 KRT18 FKBP5 TGFBI ANXA2 PODXL HPS5 MT-CYB KRT19 CNTNAP2 CAVIN1 GAS6 AFDN MT-ND6 EMB

Column: mmc2.xlsx-std_top20_table-cluster7
Genes (18): RORA ETS1 TCF7 CBLB ID2 IL2RB CD44 RGS1 PTPRC TNFRSF25 CTSG RORC ZC3H12D CD3D GNLY TARP SRGN SPTY2D1

Column: mmc2.xlsx-std_top20_table-cluster8
Genes (17): EDN2 ADAM28 ELF3 TSPAN8 ALDH1A1 SPP1 CDH1 FXYD2 EPCAM AREG CD24 KRT14 CLDN3 ATF3 HOXD8 DCDC2 EREG

Column: mmc2.xlsx-std_top20_table-cluster9
Genes (19): MYCT1 SOX7 SPRY3 SELE PLVAP CDH5 DLL4 APOLD1 S1PR1 RAMP2 DDIT4 HES4 EGFL7 VWF PLXND1 BCL6 VCAM1 PTPRB ITIH5

Column: mmc2.xlsx-std_top20_table-cluster10
Genes (16): TMSB15B CAVIN1 TXN HSD17B1 PRDX1 CYP19A1 FABP7 TUBA1A BASP1 NASP GAPDH STMN1 HMGN4 IFI6 HPX ACTB

Column: mmc2.xlsx-std_top20_table-cluster11
Genes (20): RPRML HSPD1 GRP FDX2 HSPE1 FDPS NR5A1 PLVAP LHCGR TPM2 ALDOC SERPINF1 STAR DHCR24 SMAD7 CYP17A1 CYP11A1 ALAS1 HSD3B1 MSMO1

Column: mmc2.xlsx-std_top20_table-cluster12
Genes (18): HSPA5 IGFBP2 PTPRN2 PPDPF GPC2 IFI27L2 CUX2 PAX2 FABP7 DCDC2 CCN1 TIMP3 TBX1 ITGB8 CRHBP MYLK RGS2 JAG1

Column: mmc2.xlsx-std_top20_table-cluster13
Genes (18): CLEC3B KCNJ8 RERGL COL4A2 ELN TAGLN TPM1 MYH11 ACTA2 ADIPOQ RGS5 CALD1 MYLK RGS4 COL4A1 DES IGFBP7 ACTG2

Column: mmc2.xlsx-std_top20_table-cluster14
Genes (17): CENPF CKS1B UBE2C KPNA2 TPX2 CKAP2 ASPM MKI67 SMC2 CDK1 SMC4 LMNB2 KIF4A HMGB2 TOP2A NUSAP1 CENPE

Column: mmc2.xlsx-std_top20_table-cluster15
Genes (18): KRT7 GAS6 PODXL CRIP1 GJA1 CALB1 MDK ANXA2 SEMA3C TGM4 TMSB15B S100A6 PPL TFPI2 BNC1 KRT19 KRT18 DSP

Column: mmc2.xlsx-std_top20_table-cluster16
Genes (17): CALR3 SYCP1 PIWIL1 SYCP3 BCAP29 GTSF1 STK31 MGST3 TTC32 TSHB CKLF SMC1B TEX12 UCHL1 CLGN H2AZ1 RNF17

Column: mmc2.xlsx-std_top20_table-cluster17
Genes (18): ERICH3 RSPH1 DYDC1 CAPSL DYNLT1 TUBB4B ELF3 AGBL2 TUBA1A SPP1 DNALI1 FOXJ1 CD24 CFAP126 TPPP3 EDN2 CCNO ENKUR

Column: mmc2.xlsx-std_top20_table-cluster18
Genes (17): TMSB4X ACP5 ASS1 SPI1 FCER1G CCL26 IFI30 ACTB S100A9 TMSB15B C1QC IFIT5 ARPC1B FTH1 LCP1 CD74 MPEG1

Column: mmc2.xlsx-std_top20_table-cluster19
Genes (14): IGLL1 RGS1 ARPC1B CD83 NR4A2 LCP1 CD74 RAC2 IFI30 CORO1C CD80 IL18 GRAP MEF2C

Column: mmc2.xlsx-std_top20_table-cluster20
Genes (18): PMP22 FOXD3 CDH19 LGALS1 ANK2 PRNP ZEB2 PRSS35 KNDC1 SLIT1 EPB41L2 OLFM1 ANTXR2 DPP10 PHLDA2 COL18A1 PTPRZ1 SOX10

Column: mmc2.xlsx-std_top20_table-cluster21
Genes (16): MECOM PDE3A RAPGEF5 CORIN COL4A2 GATA3 PHEX EBF1 NRARP COL4A1 FMOD RERGL ANO1 NOX4 IGFBP7 COL26A1

Column: mmc2.xlsx-std_top20_table-cluster22
Genes (13): HPGDS CD24 CMTM8 CLDN10 CRYAB B2M RPS27L ALDH1A1 FXYD2 PPDPF ALDOB DCDC2 IFITM3

Column: mmc2.xlsx-std_top20_table-cluster23
Genes (20): SCG3 DST MTCL3 PCLO CPLX1 RAB3C NSG2 CHGB ANK2 STMN2 ADCYAP1R1 PENK VIP ALCAM ELAVL4 CHGA SCN9A GAL RTN1 TUBB2B

Column: mmc4.xlsx-Sheet1-CT_TAM_down
Genes (313): HS3ST3A1 CPB1 SLC38A11 PP2D1 CLDN18 DNTT CFAP74 SYT14 SFTPA1 ASTL GCM2 NRXN3 SYCP1 MGAM UNC45B HOATZ C11orf91 ZIC2 ZBBX TCP11 ITIH3 ESRP2 EXOC3L4 SACK1B CRISPLD2 FAM107A CYP51A1 FOXJ1 ZP3 FKBP6 SLC6A11 IQSEC3 IL12B PRLHR DNAJB13 RASAL1 GREB1 SYCE2 FAM221A CYP1B1 SMC1B DDX43 CYP3A5 STK17A DRC3 VWA3B AGBL1 RASL11A MAK IL13RA2 ALG13 EFHC1 UPB1 MYF6 C8orf88 AMY2A RSPH1 SYT8 PIWIL1 SYCP2L ATP12A BOLL CORIN TMPRSS12 TNFRSF6B ILDR1 CCDC110 MDH1B REEP6 MYO15A COL17A1 ARHGEF5 C11orf97 TMEM72 CFAP90 HYDIN CTXN2 WFDC2 TRPC7 NPBWR1 CFAP57 GLIPR1L1 HOXD3 CFAP96 TXN TPH2 HENMT1 CERS6 GALR1 ALB DNAH5 GPR143 CDK3 IQCM FOXA1 FHAD1 NPY1R AK7 FABP7 USH2A ANGPTL5 CD7 LMX1B DNAH12 C17orf67 SOX30 ANO9 SPATA22 DNAI4 MLPH P2RX2 SKAP1 SLC5A1 PHGDH CGREF1 RD3L HTR6 SPMIP7 GPRC5A TTC34 HTR4 LTK CFAP221 GC WDR72 PAK6 CIMAP2 TUBA3E GLDC DNAH8 MEIOC KRT40 RASL10A LAMC2 CEL BFSP2 COCH ANKEF1 ACCSL FBXO43 SULF2 MTNR1A SULF1 RAB36 KRT80 HMGCS2 CCDC112 SERPINB2 RLBP1 DNAAF11 ATP8B1 AQP5 HAS3 SPATA4 CHRM5 BFSP1 ODAD2 AK9 GMNC DNAH1 SCNN1B HHIPL2 RAD51AP2 CCDC78 DRC1 CCDC175 HSD3B1 MMP1 CYP2C18 PDXK HEPHL1 FBXO16 DDX4 CACNG5 GATM RGS22 TNNI3K TGM4 CFAP91 TESMIN KCND3 ARMC3 SYTL5 SLC7A13 RIBC1 GSC2 TCF24 FAT2 PDLIM4 CLCNKB GRIK2 MST1R MYO5C NUP210L POU3F4 ZPBP CTNNA3 PTX3 PRELID3A ACMSD SLC25A40 NGB GLIS1 DNAH7 NRAP PRDM16 PCDH15 DYDC2 CACNA1I NEB STEAP1 MMRN1 PDE9A UPK3BL1 ENO4 SHOC1 CCDC39 DNAI2 RAG2 ATP6V0D2 TCFL5 CCDC180 CLEC19A SH3BGR TOM1L1 IGF1 ADRA1B NPHS2 CHRNA10 SYT10 TAGLN OPRK1 UMOD RSPH14 ATP13A4 SERPINB5 KCNK2 COL25A1 DSG4 SH2D4B TRPM6 TRPM1 DNAH10 SLC22A3 FGFBP1 C1orf146 DIRAS2 C1QTNF3 SLC22A7 KCNIP1 DOK5 DAZL SH3RF2 SNTN MME CFAP52 CNTN6 IL20RB SPDEF RP1 CIMIP5 MATN3 VWA2 SSTR1 ATP4B GHRL ANOS1 RBP1 GNG4 PCYT1B OTOG GALNT16 CFAP65 FGG C18orf63 LIN28B FAM81A DRC7 CLSTN2 ACTN2 ARHGEF33 PTPN5 SCML4 CYP24A1 NSUN7 VIPR2 LSMEM1 FSCN2 CACNA2D3 FGA IGSF10 NME5 CDH23 SPINK5 AK8 TULP1 FRMD3 PLG CALB1 TOGARAM2 GDPD2 LRRIQ4 HTR2C CA4 DHX32 GABRP STAR CLIC6 THSD7A HEBP2 REC114 DPYS SPON2

Column: mmc4.xlsx-Sheet1-TRRUST_Set
Genes (75): YWHAQ CRHBP F12 PTMA RUNX2 CD24 HTRA2 BRCA1 CTNNB1 CXCL12 NQO1 CEBPB ZFHX3 UGT1A4 HSPB1 MYC MMP13 KRT19 AR CDK4 ESR1 EGFR CHAT KDR JAK2 AMH E2F1 BLM DCT PGR JUNB FOS JUN TYMS GREB1 ESRRA FOXP1 TERT CYP1A1 TFF1 UGT2B15 PELP1 CTSD SP1 SERPINB9 CYP2C19 MICB CRH CYP1B1 AVP TAC3 CCND1 CYP19A1 TP53 RET SERPINE1 AHR BTG2 CDKN1B RARA NR5A2 CDKN1A CCNA2 VEGFA NRF1 PMAIP1 FLT1 ZEB1 CDH1 TGFA PLAC1 OXT BCL2 MTA3 MDM2

Column: mmc4.xlsx-Sheet1-TFBS_Set
Genes (1001): JUND AIF1L NAAA CDH17 HAAO PAG1 NCAPD2 CLDN6 RPS6KL1 SERPINB6 RAB33B PAPSS1 CHI3L1 CRYM H6PD LAMC2 TDRD1 ARHGEF2 HMGCL CATIP MT2A RPL26L1 DNMBP MUC2 IRF1 USP51 TPM3 CUX1 ZMAT3 LRWD1 ABAT CITED2 DNAH12 SYF2 PDLIM7 TBXA2R HSPBAP1 SELENOW WDR54 MYL12A ANAPC13 IQGAP2 SPSB2 TMEM91 XKR7 FAM53B PRRT4 BIVM STX8 RMI2 FOXC1 MYRF CLUL1 LRRC71 CSF3 ABHD16B CFAP52 CPT2 CFAP119 LAG3 CINP ZNF185 MYORG CYB5R1 ATP13A2 RBM47 SLC35B1 RAPGEF3 VASN ISOC1 JUP KIF14 LOXL4 SERPINB9 LZTS2 LEPR P2RX6 RHOH NEB GET4 ANKRD23 SCRN2 MRPS24 RSPH14 ARRDC3 TBCB RPS27A GEN1 AFF1 PSCA HSBP1 KIF1C WDR91 ANXA6 SCIMP RAB40C HS3ST3B1 TMEM71 TOR1AIP1 PRRX1 NTMT1 SPPL2A SIN3B DIS3L SPHK2 ADAMTS8 SLC26A6 MORF4L1 ADPGK ZNF385A MS4A6A GGCX LMNTD2 ECSIT SH3BGR HOXC8 MOAP1 PPIP5K2 ACSL5 ACADVL MYLK3 USP7 CEP68 EXOC6 RIPOR1 RARRES2 LONRF1 ABCC11 TMIGD2 MSR1 ALDH1A3 CHIC2 METRN GREB1 ATF1 STUB1 DSEL SLC25A51 SLC6A9 DNLZ RPS28 ANG SETD7 THBS2 TPI1 AEBP1 SMIM7 TMBIM1 INKA1 CARD19 NLRC3 HERC6 ARL3 SLC9B2 EAF2 FLRT2 OSM B9D2 ZNF491 CANT1 RBM45 GAREM2 F5 PLAC1 LDHD RPL18 SRCIN1 TAMALIN EBF4 RALGPS2 TP53BP2 APOA5 ASNS GMPR MICALL1 XPA PPARGC1B GIGYF1 TBX2 LRIG1 ATP1B1 CPA4 SLC25A42 CHMP7 KIAA1671 DUSP8 DUSP29 ATP8A2 CREG1 TNFAIP8 RARA NUF2 GOSR2 MRPL51 MYOG CRYBG2 AHDC1 CHD6 COXFA4 LHX8 OSCP1 LEPROT HYCC1 LRRC75B TPBG OLIG1 TNFRSF12A RNF223 CAVIN3 LOX NPY2R AVPI1 TCIRG1 GALNT9 GFAP NCEH1 H2AC7 PSME2 PLXNB2 KRT37 PMP22 CLCN7 NFE2L1 TECPR2 ESPN SRF CNBP IFFO1 TACC3 CDK9 PTGDS PDCD6IP RNF208 RNASEH1 TPCN1 ARPC1A ARF1 ZMIZ2 GTF3C3 CBY2 PRKAG3 TRIB2 CCNP SEC62 CCDC88C COL6A3 EML3 FADS3 ALKBH4 KCNK6 YAF2 RAB36 PARD6B SLC23A1 CYP1B1 SLC39A4 CD59 DUSP7 ZC2HC1B CDC20 ZNF629 IFI30 PLA2G5 PRR35 DHRS3 SYT5 MRPS34 DCAKD PIK3R2 DCHS1 USB1 VSIG10L DHRS4L2 PADI1 SLC16A6 UBE2R2 PCBP4 OLFML3 ADAMTSL4 SIX3 NTF3 PPA2 GPR84 PLA2G6 SDF2L1 MSANTD2 BLOC1S6 TRABD2A DCP1B RING1 BNC2 TECTA SLC16A3 PRPF6 TMEM239 ASB3 ARHGAP25 PTMA SLC22A11 PSMG4 ABCF3 NUBP2 FAAP100 RHOQ MNMIP1 AMPD2 NBPF10 SPG21 GSN HCFC1R1 CCDC85C PRKACA INTS8 DERA MPPE1 RIPK3 RASSF7 ANKDD1A ZMAT4 NDRG2 PNPT1 FAM221B KAT5 PCM1 PLEKHF1 PWWP2B TANGO2 NUFIP2 CKMT2 ATP11A RTKN XPNPEP2 CLEC11A DLG4 IPPK ERGIC3 SAMD10 C1RL RNF213 MAP2K7 GGT1 PHACTR1 ROM1 RNF224 THY1 UCP2 DSC3 BMPR1A RIOX2 NTF4 KCTD12 HNRNPAB DDR2 IRS2 ELF4 CCND2 CD52 DOK7 OXT NEK6 SLC49A4 ASAP2 STAMBPL1 ZNF880 RAPGEFL1 SH2B2 HOXD10 TMEM234 IL4R RGS9BP TBC1D5 WDR86 IFNE UBXN6 SYT12 ME3 PPAT SLC9A8 MBD6 EFNB3 TRPV4 STK10 LETMD1 FBXL3 FOXS1 PRLH SERPINH1 SLC26A9 PDCD4 GCNT1 RNF14 GADD45GIP1 PTPN7 C7orf33 CFAP95 AQP5 TIAM1 DHDDS LDLRAD4 BASP1 GIT2 PHOX2A DCX TSPAN32 AKNA ZNF592 PRKCG ARHGAP19 THOP1 TSPAN11 UBE2S MICOS10 MFAP2 SREBF1 ATPAF2 CALHM5 SLC35A1 ANTKMT SLC2A10 TMEM202 SLC13A5 CCT7 LRFN5 TLN2 BCL2L2 CILP CLPB RNASE4 TBC1D30 SERPINA6 GAB2 DPP8 CAMK4 REV3L SMYD5 CCDC117 SNX4 PGPEP1 POGLUT2 DAO KRT19 SIGMAR1 RHOBTB3 RASL11A YME1L1 KLF13 ADCY4 RNF40 BLK PRRT1 ZNF554 LSM7 SLC12A3 DOK1 PTX3 HHIPL1 MLKL CTSZ ESRP2 ZSCAN4 APOA1 PIM1 SEMA6A RRAD TKT GADD45G CIC PFN1 NMRK2 LPAR1 TCF24 KEAP1 RNF31 TMEM186 TOP6BL CCT2 TDRD7 CCL1 NDUFA7 BSPRY SLC27A3 CDH4 BICD1 TTPAL PSG8 PIH1D1 F2RL3 ARVCF CASTOR1 GPBP1 ARPC1B CCDC125 UBALD1 TCOF1 SMG7 CCL16 SPATS2L PPP2CB TJP1 GAD1 KRTAP27-1 BSDC1 PRP4K RPL3 GIT1 SLC25A45 NRM ZBTB47 FNBP4 NTMT2 MRGBP TMEM132A SGTA LASP1 EFCAB12 CD38 LYSET EHD1 BLTP2 CHMP2B SEMA3C ZNF776 TAT SOX5 TDRD9 TCF21 FMN1 FRMD3 FOXA2 YDJC UBE2Z NRBP1 ASPDH HPS1 MRTFA SLBP MYOCD STK25 INMT BCKDHA KCNK18 MAPKAPK2 TRIP6 PRICKLE4 SUZ12 DCAF1 C1QTNF7 RFNG TNIP1 DDHD1 IQGAP1 TMEM38A HOXA9 FABP3 DECR1 ZNF319 HAND2 MCUB APOLD1 SCNN1A MPC1 PDE4A TNFSF15 EXOSC5 BSG ST6GALNAC6 GRWD1 JPT1 ZPR1 B3GNT7 LDB1 SLC35B2 SRPX2 PSME4 PNMA8A GID4 MAPK13 NT5C1A PNPLA2 RB1CC1 CLASP2 HABP2 GPS1 TMTC2 PMVK ECI1 BRK1 ZNF630 ZC3H12A COL1A2 EME2 PPP5C PYM1 CDKL2 POLR2I SPMIP3 PLEKHS1 WIZ CA5A PLIN4 ALDH4A1 HDAC10 PPP1R3G TRPM5 IQCB1 FDPS SF3A2 SH2D3C SETD2 POLD4 MTFP1 CITED1 NEUROD4 ANKRD13A EBAG9 STEAP3 RHBDL1 ZCCHC3 GZF1 ASTL CEP85 MAP2K5 ADCY3 GPR171 PHLDB1 TMEM98 MED26 RNF113B GHITM RASA2 OSBP PHF7 FRS3 C5AR2 CYB561 LAMA4 VDAC1 MAPK8IP1 SAMD8 CPT1B C12orf75 NMNAT3 FAM167A RAVER1 HSD17B4 KRT15 KCNN1 ATP8B2 BCL6 PIPOX CTRB1 ZNF574 GLIPR1 ITGA2B PAICS ADAM20 ACKR1 CLHC1 ZNF697 PAPSS2 ENO1 ANKRD33B RSL1D1 CCDC50 NXNL2 GCAT SYT16 AP5Z1 ERLEC1 THSD1 ZFPM2 PDIA6 LAMB1 BCL2L2-PABPN1 DGKA ATP5MJ MYD88 LMAN1L NALF1 PSG9 GKAP1 AP2M1 MRPL52 MANEAL CAPN2 FKBP4 GPRIN1 AVL9 UBE2I FSD1 DYNLT1 ZMYND8 PEX10 MX1 GLI3 SP1 CEP63 ACTN1 MOB1A LTBR SPATS1 DOK2 PDXK BST2 SPSB3 LYLDT1 WASHC4 UBAC1 PELI3 GJB1 HIGD1B TPSD1 HTATIP2 H2BC11 TP53BP1 TRH SIPA1 MAP3K5 GET1 KIRREL1 ZNF843 PRADC1 HSD17B2 PMM2 SAR1A ATG9A S100A9 CRABP2 XPC C3 SREK1 RASSF2 DCUN1D5 PSG5 PTAFR SNAP29 C11orf21 PSG1 NR2C2 ZNF703 DGKG PLEC DOT1L ADGRG1 OTOGL CRIM1 HAPLN2 EDN1 UBE2J1 RPLP1 LRRN2 P2RX3 SPSB1 MEX3A GIN1 SGCD DUSP23 TEDC1 ANKRD27 F10 KRT5 TMEM185A F2 EIF3I SFXN2 HEXIM2 ACAA1 DAB2 HID1 ANKZF1 WDR43 MYL3 P2RX1 MEF2D CA10 STRIP2 INCA1 LPL H1-0 TAGLN2 LCA5L CFAP157 BIRC3 CREG2 OR10P1 COLEC11 ITPRIPL2 HSD17B8 TMEM129 NLGN3 ZBTB37 ISG20 TMEM8B SMC6 HS1BP3 SAPCD2 OLFML2A RALY AGT SMAD3 CTDSP1 CYSRT1 PRKAR2B TRAF3 QPRT TPD52L2 CD82 CASP7 C1QTNF6 FZD6 LBH NOD2 LSM5 TACR1 ADAMTSL5 SLC25A1 FBXO40 PI4KA HK3 TMCC3 ABR PANK3 PDE11A LYPD3 ELP3 PSMA3 FILIP1 METTL22 FUT4 SKI TFEB TTYH3 UFL1 SNX24 EIF4B IZUMO1R CD300LB SLC38A5 ALOX12B HHLA2 LSM3 LIPK TIMP1 TP53I3 LIG4 SLC33A1 PSG4 TRIM17 PTPN6 FBXO47 DCLK3 CLTB BAIAP2 HRCT1 NPEPL1 GFRA4 UBXN11 BIRC7 KCNK2 PTTG1IP GTF2IRD1 PDZK1 STARD8 PLOD2 SYNDIG1 FPGT-TNNI3K PLXDC1 LCN12 WDR75 DDIT3 MIB2 CDKN1A CRIP1 PSG3 C2CD4B CD79A TSPAN5 RTL6 GIP SEMA3B ERCC6 SLC25A22 TCEA3 SPIB GOPC SPRY4 MASTL MRPS22 TIPE3 RCOR2 CP SLC40A1 FCN3 RFX7 JOSD2 AOPEP MED11 EOGT AGTR1 TFAP2C DZIP1 DRC10 DMBX1 OVOL3 ANKRD13B NFE2 ETV3L RAET1E SAA2 VWA3B PPP1R1A PDLIM4 EMD KAT6B ATXN1 MAST2 GRK2 ZNF414 NOL4L HCST VSNL1 IARS1 MNT TBC1D10B CEP135 MAPRE1 RANBP17 MAB21L4 B2M DNASE1L2 PLEKHJ1 ABCC3 DGLUCY RNF220 TYW2 TMEM229B TPPP2 ZNF528 ZYX CREBRF MDN1 NFKBID C14orf132 ZNF792 TCEAL9 SNX20 DAAM1 PTGR1 NUP205 SMARCB1 BAP1 NECAB3 CHD1L THOC6 ECSCR ABHD13 GPR155 SIGLEC9 GAPDH FOXK1 SHC3 DCBLD1 PPT2 PRDM10 SCOC PPA1 AXDND1 LEPROTL1 IRAG2 C2CD4A CCDC171 H4C6 NME3 NEK10 PSG2 SMAGP KLHDC8B TMPRSS11E TRIM24 CARM1 PSMD2 ID3 CCL17 UGT1A6 CNIH1 PIP5KL1 ANKRD2 GCOM1 PLBD1 OTUD6B CPED1 CD93 TUBB6 UTS2B CETN3 MYPOP KRT17 NGF SSRP1 UBE2Q2 USP53

Column: mmc4.xlsx-Sheet1-ET_E2_up_CT_TAM_down
Genes (71): CD7 ARHGEF5 RBP1 GC KRT40 DNAH5 ESRP2 ADRA1B GRIK2 ASTL LMX1B KCNIP1 EXOC3L4 GREB1 GABRP FOXJ1 ODAD2 UPK3BL1 DYDC2 PTX3 FGG CACNA1I ZBBX RIBC1 CYP2C18 HOXD3 SPATA4 PHGDH CCDC78 TOGARAM2 ATP6V0D2 CALB1 WFDC2 RAB36 RSPH14 CFAP57 IGSF10 CIMIP5 MGAM GMNC ANO9 ENO4 SLC5A1 CA4 TMEM72 DNAI2 RGS22 ILDR1 CFAP65 HOATZ ANGPTL5 FAM81A CORIN SLC22A3 DRC7 NPHS2 FHAD1 HYDIN CYP3A5 SULF1 LAMC2 VWA3B CYP24A1 HEPHL1 NSUN7 FGA VIPR2 AK7 ATP8B1 TOM1L1 GPRC5A
